Paper: PMC4291223
Source: Rummagene, which extracts columns of genes from supplementary tables. Genes are given as human symbols even where the study used another organism, and not in the table's order.

Column: pone.0116929.pdf-0-IC50_nM
Genes (5): SRPK1 SRPK3 CLK1 CLK2 SRPK2
